Paper: PMC13763553
Source: Rummagene, which extracts columns of genes from supplementary tables. Genes are given as human symbols even where the study used another organism, and not in the table's order.

Column: v1.xml-Table_3-Gene_Symbol
Genes (9): IL6, IL1B, NFKB1, ESR1, TNF, EGFR, AKT1, STAT3, SRC
